Paper: PMC5998878
Source: Rummagene, which extracts columns of genes from supplementary tables. Genes are given as human symbols even where the study used another organism, and not in the table's order.

Column: 12918_2018_570_MOESM2_ESM.doc-0-AAC
Caption: triplet AAA. For more detailed information on the heat map, please see Additional file **2**  Table S1. Rules of composition of heat maps. (DOC 41 kb)
Genes (5): AGT GGCT GLS GLYAT SERPINA1

Column: 12918_2018_570_MOESM2_ESM.doc-0-ACA
Caption: triplet AAA. For more detailed information on the heat map, please see Additional file **2**  Table S1. Rules of composition of heat maps. (DOC 41 kb)
Genes (6): ATM DOCK11 GCA GCG GGT1 ITGA2B

Column: 12918_2018_570_MOESM2_ESM.doc-0-CAC
Caption: triplet AAA. For more detailed information on the heat map, please see Additional file **2**  Table S1. Rules of composition of heat maps. (DOC 41 kb)
Genes (5): CAT CGA TAT TGM2 UGT8
